Paper: PMC4649293
Source: Rummagene, which extracts columns of genes from supplementary tables. Genes are given as human symbols even where the study used another organism, and not in the table's order.

Column: mmc2.xlsx-Table_S1-Unnamed_1; mmc2.xlsx-Table_S1-Unnamed_2; mmc2.xlsx-Table_S1-Unnamed_3; mmc2.xlsx-Table_S1-Unnamed_4; mmc2.xlsx-Table_S1-Unnamed_5; and 228 more
Caption: collection of expression data, together with additional well-studied cell types (Figure 1B; Figure 2; **Table S1**)  Table S1. Catalog of Candidate Core TFs for 233 Cell and Tissue Types, Related to Figure 1
Genes (1023): AATF, ADNP, ADNP2, AEBP1, AFF1, AFF3, AFF4, AHCTF1, AHR, AIRE, AKNA, ALX1, ALX3, ALX4, ANKRD1, ANKRD30A, AR, ARID3A, ARID4A, ARID5A, ARID5B, ARNT, ARNT2, ARX, ASCL1, ASCL2, ASCL3, ATF1, ATF2, ATF3, ATF4, ATF5, ATF6, ATF6B, ATF7, ATOH1, ATOH7, BACH1, BACH2, BARHL1, BARX1, BARX2, BATF, BATF2, BATF3, BCL11A, BCL3, BCL6, BCL6B, BCLAF1, BHLHE22, BHLHE40, BHLHE41, BLZF1, BMAL1, BMAL2, BNC1, BNC2, CAPN15, CARF, CBFA2T2, CBFA2T3, CBFB, CBL, CC2D1A, CDX1, CDX2, CDX4, CEBPA, CEBPB, CEBPD, CEBPE, CEBPG, CEBPZ, CIRSR, CIZ1, CLOCK, CNBP, CNOT7, CNOT8, CREB1, CREB3, CREB3L1, CREB3L2, CREB3L3, CREB3L4, CREB5, CREBL2, CREBZF, CREM, CRX, CSRNP1, CSRNP2, CSRNP3, CTCF, CTCFL, CTNNB1, CUX1, CUX2, DACH1, DBP, DDIT3, DEAF1, DLX1, DLX2, DLX3, DLX4, DLX5, DLX6, DMBX1, DMRT1, DMRT2, DMRT3, DMRTA1, DMRTB1, DMRTC2, DMTF1, DRAP1, E2F1, E2F2, E2F3, E2F4, E2F5, E2F6, E2F7, E2F8, E4F1, EBF1, EBF2, EBF3, EBF4, EGR1, EGR2, EGR3, EGR4, EHF, ELF1, ELF2, ELF3, ELF4, ELF5, ELK1, ELK3, ELK4, EMX1, EMX2, EN1, EN2, EOMES, EP300, EPAS1, ERF, ERG, ESR1, ESR2, ESRRA, ESRRB, ESRRG, ESX1, ETS1, ETS2, ETV1, ETV2, ETV3, ETV4, ETV5, ETV6, ETV7, EVX1, FERD3L, FEV, FEZF2, FIGLA, FLI1, FOS, FOSB, FOSL1, FOSL2, FOXA1, FOXA2, FOXA3, FOXB1, FOXC1, FOXC2, FOXD1, FOXD2, FOXD3, FOXD4, FOXE1, FOXE3, FOXF1, FOXF2, FOXG1, FOXH1, FOXI1, FOXJ1, FOXJ2, FOXJ3, FOXK1, FOXK2, FOXL1, FOXL2, FOXM1, FOXN1, FOXN2, FOXN3, FOXN4, FOXO1, FOXO3, FOXO4, FOXP1, FOXP2, FOXP3, FOXP4, FOXQ1, FOXR1, FOXR2, FOXS1, FUBP1, FUBP3, GABPA, GABPB1, GAS7, GATA1, GATA2, GATA3, GATA4, GATA5, GATA6, GATAD1, GATAD2A, GATAD2B, GBX1, GBX2, GCM1, GCM2, GFI1, GFI1B, GLI1, GLI2, GLI3, GLI4, GLIS1, GLIS2, GLIS3, GMEB1, GMEB2, GPBP1, GRHL1, GRHL2, GRHL3, GSC, GSC2, GSX1, GSX2, GZF1, HAND1, HAND2, HBP1, HCFC1, HCLS1, HDX, HES1, HES2, HES4, HES5, HES6, HES7, HESX1, HEY1, HEY2, HEYL, HHEX, HIC1, HIC2, HIF1A, HIF3A, HINFP, HIRA, HIVEP1, HIVEP2, HIVEP3, HLF, HLX, HMBOX1, HMG20A, HMG20B, HMGA1, HMGB1, HMGB2, HMX1, HMX2, HNF1A, HNF1B, HNF4A, HNF4G, HOMEZ, HOPX, HOXA1, HOXA10, HOXA11, HOXA13, HOXA2, HOXA3, HOXA4, HOXA5, HOXA6, HOXA7, HOXB1, HOXB13, HOXB2, HOXB3, HOXB4, HOXB5, HOXB6, HOXB7, HOXB8, HOXB9, HOXC10, HOXC11, HOXC12, HOXC13, HOXC4, HOXC5, HOXC6, HOXC8, HOXC9, HOXD1, HOXD10, HOXD11, HOXD12, HOXD13, HOXD3, HOXD4, HOXD8, HOXD9, HR, HSF1, HSF2, HSF4, HSF5, ID1, ID3, IKZF1, IKZF2, IKZF3, IKZF4, IKZF5, ILF2, ILF3, INSM1, IRF1, IRF2, IRF3, IRF4, IRF5, IRF6, IRF7, IRF8, IRF9, IRX1, IRX2, IRX3, IRX4, IRX5, ISL1, ISL2, ISX, JDP2, JUN, JUNB, JUND, KLF1, KLF10, KLF11, KLF12, KLF13, KLF14, KLF15, KLF16, KLF17, KLF2, KLF3, KLF4, KLF5, KLF6, KLF7, KLF8, KLF9, L3MBTL1, L3MBTL4, LBX1, LCOR, LCORL, LEF1, LHX1, LHX2, LHX3, LHX4, LHX5, LHX6, LHX8, LHX9, LIN54, LMO1, LMO4, LMX1A, LMX1B, LRRFIP1, LZTR1, LZTS1, MAF, MAFB, MAFF, MAFG, MAFK, MAX, MAZ, MBD1, MECOM, MECP2, MEF2A, MEF2C, MEF2D, MEIS1, MEIS2, MEIS3, MEOX1, MEOX2, MESP1, MESP2, MGA, MITF, MIXL1, MKX, MLLT10, MLLT3, MLX, MLXIP, MLXIPL, MNT, MNX1, MSC, MSX1, MSX2, MTA1, MTA2, MTA3, MTF1, MTF2, MXD1, MXD3, MXI1, MYB, MYBL1, MYBL2, MYC, MYCL, MYCN, MYEF2, MYF5, MYF6, MYNN, MYOD1, MYOG, MYPOP, MYRF, MYT1, MYT1L, MZF1, NANOG, NCOR1, NEUROD1, NEUROD2, NEUROD4, NEUROD6, NEUROG1, NEUROG2, NEUROG3, NFAT5, NFATC1, NFATC2, NFATC3, NFATC4, NFE2, NFE2L1, NFE2L2, NFE2L3, NFIA, NFIB, NFIC, NFIL3, NFIX, NFKB1, NFKB2, NFRKB, NFX1, NFXL1, NFYA, NFYB, NFYC, NHLH1, NHLH2, NKRF, NKX2-1, NKX2-2, NKX2-3, NKX2-5, NKX2-8, NKX3-1, NKX3-2, NKX6-1, NKX6-2, NKX6-3, NOBOX, NOTCH1, NPAS1, NPAS2, NPAS3, NPAS4, NR0B1, NR0B2, NR1D2, NR1H2, NR1H3, NR1H4, NR1I2, NR1I3, NR2C1, NR2C2, NR2E1, NR2F1, NR2F2, NR2F6, NR3C1, NR3C2, NR4A1, NR4A2, NR4A3, NR5A1, NR5A2, NR6A1, NRF1, NRL, OLIG1, OLIG2, OLIG3, ONECUT1, ONECUT2, ONECUT3, OSR1, OSR2, OTP, OTX1, OTX2, OVOL1, OVOL2, PA2G4, PATZ1, PAX1, PAX2, PAX3, PAX4, PAX5, PAX6, PAX7, PAX8, PAX9, PAXBP1, PBX1, PBX2, PBX3, PBX4, PCGF2, PCGF6, PDX1, PEG3, PGBD1, PGR, PHOX2A, PHOX2B, PHTF1, PITX1, PITX2, PITX3, PKNOX1, PKNOX2, PLAG1, PLAGL1, PLAGL2, POU1F1, POU2F1, POU2F2, POU2F3, POU3F1, POU3F2, POU3F3, POU3F4, POU4F1, POU4F2, POU4F3, POU5F1B, POU5F2, POU6F1, POU6F2, PPARA, PPARD, PPARG, PRDM1, PRDM14, PRDM2, PRDM5, PREB, PROP1, PROX1, PROX2, PRRX1, PRRX2, PTTG1, PURA, PURB, RARA, RARB, RARG, RAX, RAX2, RB1, RBPJ, RBPJL, RCAN1, RCOR2, REL, RELA, RELB, RERE, REST, RFX1, RFX2, RFX3, RFX4, RFX5, RFX6, RFX7, RFXANK, RFXAP, RHOXF1, RNF141, RNF4, RORA, RORB, RORC, RREB1, RUNX1, RUNX1T1, RUNX2, RUNX3, RXRA, RXRB, RXRG, SALL1, SALL2, SALL3, SALL4, SATB1, SATB2, SCRT1, SHOX, SHOX2, SIM1, SIM2, SIX1, SIX2, SIX3, SIX4, SIX5, SIX6, SLC2A4RG, SLC30A9, SMAD1, SMAD2, SMAD3, SMAD4, SMAD5, SMAD6, SMAD7, SMAD9, SNAI1, SNAI2, SNAI3, SNAPC1, SNAPC2, SNAPC3, SNAPC4, SNAPC5, SOHLH1, SOHLH2, SOX1, SOX10, SOX11, SOX12, SOX13, SOX14, SOX15, SOX17, SOX18, SOX2, SOX21, SOX3, SOX30, SOX4, SOX5, SOX6, SOX7, SOX8, SOX9, SP1, SP140, SP2, SP3, SP4, SP5, SP6, SP7, SP8, SPDEF, SPEN, SPI1, SPIB, SPIC, SPZ1, SREBF1, SREBF2, SRF, SRY, ST18, STAT1, STAT2, STAT3, STAT4, STAT5A, STAT5B, STAT6, TADA2A, TAF10, TAF12, TAF13, TAF1B, TAF4, TAF4B, TAF5, TAF5L, TAF6, TAF7, TAL1, TAL2, TARDBP, TBP, TBPL1, TBR1, TBX1, TBX10, TBX15, TBX18, TBX19, TBX2, TBX20, TBX21, TBX22, TBX3, TBX4, TBX5, TBX6, TBXT, TCF12, TCF15, TCF19, TCF20, TCF21, TCF25, TCF3, TCF4, TCF7, TCF7L1, TCF7L2, TCFL5, TEAD1, TEAD2, TEAD3, TEAD4, TEF, TFAM, TFAP2A, TFAP2B, TFAP2C, TFAP2D, TFAP2E, TFAP4, TFCP2, TFCP2L1, TFDP1, TFDP2, TFDP3, TFE3, TFEB, TFEC, TGIF1, TGIF2, TGIF2LY, THAP1, THAP11, THRA, THRB, TLX1, TLX2, TLX3, TP53, TP63, TP73, TRERF1, TRIM22, TRIM25, TRIM28, TRIM29, TRPS1, TSC22D1, TSC22D2, TSC22D3, TSC22D4, TSHZ1, TSHZ2, TSHZ3, TUB, TULP4, TWIST1, TWIST2, UBN1, UBP1, USF1, USF2, VAX2, VDR, VENTX, VEZF1, VSX1, WT1, XBP1, YBX1, YBX2, YBX3, YY1, YY2, ZBED1, ZBTB16, ZBTB17, ZBTB18, ZBTB2, ZBTB20, ZBTB25, ZBTB32, ZBTB33, ZBTB34, ZBTB35, ZBTB38, ZBTB4, ZBTB48, ZBTB5, ZBTB7A, ZBTB7B, ZC3H8, ZEB1, ZEB2, ZFAT, ZFHX2, ZFHX3, ZFHX4, ZFP36L1, ZFP36L2, ZFP37, ZFP42, ZFP57, ZFP69B, ZFP90, ZFX, ZFY, ZGLP1, ZGPAT, ZHX1, ZHX2, ZHX3, ZIC1, ZIC2, ZIC3, ZIC4, ZIC5, ZKSCAN1, ZKSCAN2, ZKSCAN3, ZKSCAN4, ZKSCAN5, ZKSCAN7, ZKSCAN8, ZNF10, ZNF117, ZNF132, ZNF133, ZNF134, ZNF135, ZNF138, ZNF140, ZNF143, ZNF146, ZNF148, ZNF154, ZNF155, ZNF157, ZNF160, ZNF165, ZNF169, ZNF174, ZNF175, ZNF18, ZNF189, ZNF19, ZNF197, ZNF202, ZNF207, ZNF213, ZNF215, ZNF217, ZNF219, ZNF22, ZNF224, ZNF23, ZNF230, ZNF232, ZNF236, ZNF239, ZNF24, ZNF256, ZNF260, ZNF263, ZNF267, ZNF268, ZNF274, ZNF277, ZNF281, ZNF282, ZNF287, ZNF3, ZNF300, ZNF333, ZNF33A, ZNF33B, ZNF35, ZNF350, ZNF354A, ZNF354C, ZNF367, ZNF37A, ZNF382, ZNF384, ZNF394, ZNF395, ZNF396, ZNF397, ZNF398, ZNF41, ZNF410, ZNF418, ZNF423, ZNF438, ZNF444, ZNF445, ZNF446, ZNF449, ZNF45, ZNF483, ZNF492, ZNF496, ZNF500, ZNF536, ZNF569, ZNF593, ZNF606, ZNF628, ZNF639, ZNF652, ZNF667, ZNF692, ZNF70, ZNF71, ZNF75D, ZNF76, ZNF8, ZNF80, ZNF81, ZNF83, ZNF85, ZNF90, ZNF91, ZNF92, ZNF93, ZNFX1, ZSCAN1, ZSCAN10, ZSCAN12, ZSCAN16, ZSCAN18, ZSCAN2, ZSCAN20, ZSCAN21, ZSCAN22, ZSCAN23, ZSCAN25, ZSCAN29, ZSCAN30, ZSCAN31, ZSCAN32, ZSCAN4, ZSCAN5A, ZSCAN9, ZXDA, ZXDC

Column: mmc4.xlsx-Table_S3-Table_S3_Transcription_factors_identified_in_atlas_and_previously_used_to_reprogram_cells_to_specific_lineages
Caption: 70% of these lineage reprogramming factors are called candidate core TFs in the atlas (**Table S3**)  Table S3. TFs Identified in an Atlas and Previously Used to Reprogram Cells to Specific Lineages, Related to Figure 2
Genes (32): ASCL1, ATF5, CEBPA, ESRRG, FLI1, FOSB, FOXA2, FOXA3, GATA4, GFI1, HNF4A, HOXA11, ISL1, LHX3, MEF2C, MESP1, MITF, MYC, NEUROD1, OSR1, OTX2, PAX3, PAX6, PROX1, RUNX1, SIX1, SIX2, SNAI2, SOX10, SOX2, SPI1, TBX5

Column: mmc5.xlsx-Table_S4-Table_S4_Microarray_gene_expression_data_of_iRPE_cells
Caption: RPE gene expression signature (Strunnikova et al., 2010) show substantial upregulation compared to fibroblasts (**Table S4**)  Table S4. Microarray Gene Expression Data of iRPE Cells, Related to Figure 4
Genes (152): ADAM9, ADCY9, AHR, ALDH1A3, ANKRD12, APLP1, ARL6IP1, ARMC9, ASAH1, ATF1, BCLAF1, BDH2, BEST1, BMP4, CALU, CDH1, CDH3, CDO1, CHRNA3, CLCN4, COL8A2, COX15, CRIM1, CRX, CSPG5, CTBP2, CYP20A1, DAP3, DCT, DCUN1D4, DEGS1, DHPS, DIXDC1, DMXL1, DNAJB14, DUSP4, DZIP1, EFEMP1, EFHC1, EID1, ENPP2, FADS1, FGFR2, FOXD1, FRZB, GAS1, GEM, GJA1, GLIS3, GOLPH3L, GPM6B, GPNMB, GPR143, GRAMD2B, GULP1, HSP90B1, IFT74, IGF2BP2, ITGAV, ITM2B, KLHL21, KLHL24, LAMP2, LAPTM4B, LGALS8, LHX2, LIMCH1, LIN7C, LOXL1, LSR, MAB21L1, MANEA, MAP9, MBNL2, MED8, MET, MFAP3L, MITF, MPDZ, MPHOSPH9, MYRIP, NAV3, NDC80, NEDD4L, NOL8, NRIP1, NUDT4, OSTM1, OTX2, PAK1IP1, PAX6, PCYOX1, PDPN, PDZD8, PHACTR2, PITPNA, PKNOX2, PLAG1, PLCB4, PLOD2, PMEL, PRNP, PSME4, PTGDS, PTPRG, RAB38, RBM34, RBP1, RDH11, RHOBTB3, RNF13, RPE65, RRAGD, SCAMP1, SDC2, SEMA3C, SEPTIN8, SERPINF1, SFRP5, SGK3, SIL1, SIX3, SLC16A1, SLC16A4, SLC24A1, SLC39A6, SLC4A2, SLC6A15, SLC6A20, SMAD6, SMC3, SORBS2, SOSTDC1, SOX9, SPAST, STAM2, SULF1, TAX1BP1, TFPI2, TIMP3, TRPM1, TTLL4, TTR, TYRP1, UBL3, USP34, VEGFA, WASL, WWC2, WWTR1, ZNF23, ZNF92

Column: mmc3.xlsx-Table_S2-Unnamed_1
Caption: with factors already used to reprogram murine or human fibroblasts to pluripotent stem cells (**Table S2**)  Table S2. Top Scoring Candidates for Select Tissues and Comparison with Known Reprogramming Factors, Related to Figure 2
Genes (13): KLF4, MYC, MYCN, NANOG, NR6A1, OTX2, POU5F1, SALL4, SOX2, TF, ZIC2, ZIC3, ZSCAN10

Column: mmc3.xlsx-Table_S2-Unnamed_4
Genes (23): ASCL1, FOXG1, HES1, KLF4, LHX2, MYC, NEUROG2, NR6A1, OTX2, PAX6, PLAGL1, POU3F2, REST, RFX4, SALL4, SIX3, SOX11, SOX2, SP8, TCF3, TF, ZIC1, ZIC2

Column: mmc3.xlsx-Table_S2-Unnamed_7
Genes (11): ANKRD1, E2F8, GATA4, HAND2, LRRFIP1, MEF2A, MSX2, NKX2-5, SOX11, TBX5, TF

Column: mmc3.xlsx-Table_S2-Unnamed_10
Genes (11): ATF5, CEBPA, FOXA3, GATA4, HHEX, HNF4A, HNF4G, NR1H4, NR5A2, PROX1, TF

Column: mmc3.xlsx-Table_S2-Unnamed_13
Genes (16): ASCL1, CREM, ESRRG, GLIS3, GZF1, HOXC6, ISL1, ISL2, LHX3, MNX1, MYT1L, NEUROG2, NHLH1, POU3F2, TF, ZNF92

Column: mmc3.xlsx-Table_S2-Unnamed_16
Genes (15): ARX, GLIS3, INSM1, ISL1, MAFB, MNX1, NEUROD1, NEUROG3, NR5A2, PAX4, PAX6, PDX1, RFX6, TF, ZNF165

Column: mmc3.xlsx-Table_S2-Unnamed_19
Genes (12): ALX1, E2F7, LZTS1, MITF, PAX3, PKNOX2, SNAI2, SOX10, TCFL5, TF, TFAP2A, ZFY

Column: mmc3.xlsx-Table_S2-Unnamed_22
Genes (16): CRX, FOXD1, GLIS3, KLF4, LHX2, MITF, MYC, MYRF, NRL, OTX2, PAX6, RAX, SIX3, SOX9, TF, ZNF92
